Gene lists read by software from the paper's tables and supplementary files (Rummagene). Names were converted to human gene symbols, whatever the organism studied; row order is not kept.

Genes (399): ABCA7 ABI3 ACE ACP2 ACTA2 ADAM10 ADAMTS4 ADGRF4 AGBL2 ALDOA ALPK1 ALPK2 ANKRD22 AP4M1 AP5B1 APH1B APOA2 APOBEC2 APOC1 APOC2 APOC4 APOE APP APPL1 ARF4 ARHGAP45 ARHGEF3 ASPHD1 AZGP1 B4GALT3 BANF1 BCAM BCKDK BCL3 BCL7C BIN1 BLID BLOC1S3 C14orf93 C17orf107 C1QTNF4 C1orf116 CA12 CAMTA1 CAMTA2 CARD19 CASS4 CBLC CCDC25 CCDC6 CCDC85B CD2AP CD33 CD55 CDIPT CEACAM16 CEACAM19 CELF1 CES1 CFAP119 CFL1 CHRNA2 CHRNE CKM CLASRP CLEC17A CLEC18A CLMB CLPTM1 CLSTN2 CLU CNN2 CNPY4 CNTN5 CNTNAP2 COG4 COPS6 CORO1A COX6C CPSF2 CR1 CR1L CSTF1 CTF1 CTSH CTSW CYC1 DEDD DENND6A DMPK DMWD DNAH12 DOC2A EED EFEMP2 ELL EML2 ENO3 EPDR1 EPHA1 EPHB4 EPHX2 EPPK1 ERC2 ERCC1 ERCC2 ERCC3 ERO1A ESCO2 EXOC3L2 EXOSC4 EXOSC6 FAM131B FAM180B FAM241A FBRS FBXL19 FCER1G FERMT2 FGD3 FIBP FIMP1 FNBP4 FNIP2 FOSB FOSL1 FOXA3 FTSJ3 GAL3ST4 GALNT10 GDF15 GDPD3 GEMIN7 GIGYF1 GINS2 GNGT2 GP1BA GPC2 GPR137C GPR141 GPX4 GRAMD2B GRIN3B GRINA HAUS4 HBE1 HBG2 HDC HESX1 HIRIP3 HSD3B7 IGSF23 IL34 INCA1 INO80E INPP5D INPP5K INTS1 ITGAX KAT5 KAT8 KBTBD4 KCNK7 KCTD13 KDM4B KIF1C KLC3 LACTB LAMTOR4 LMNB1 LRP10 LRRC25 MADD MAF1 MAFK MAP3K11 MAPK3 MARCHF3 MARK4 MBLAC1 MCM7 MED11 MEPCE MINDY2 MINK1 MOSPD3 MPO MROH2A MS4A2 MS4A3 MS4A4A MS4A4E MS4A6A MS4A6E MTCH2 MTSS2 MUS81 MVP MYBPC3 MYLK4 MYO1C MYO1E NDUFB7 NDUFS2 NDUFS3 NECTIN2 NFYA NIT1 NKPD1 NPC2 NR1H3 NUDT1 NUP160 NUP88 NYAP1 OARD1 ODF1 OPA3 OPLAH OR10V1 OR2AE1 OR4D10 OR51B5 OR51B6 OR51M1 ORAI3 OSBP PARP10 PBK PDE12 PFDN2 PFKFB2 PFN1 PGPEP1 PHKG2 PHOSPHO1 PICALM PILRA PILRB PITPNA PLA2G7 PLCH1 PLD2 PLEC POLR1G POLR2E PPID PPM1N PPOX PPP1R13L PPP1R35 PPP1R37 PPP4C PRL PRMT5 PRR14 PRSS36 PRSS53 PRSS8 PSMB11 PSMB5 PSMC3 PSMG3 PTK2B PTPMT1 PTPRS PVR PVRIG RAB8B RABEP1 RAPGEF2 RAPSN RBAK RELB REM2 REX1BD RIN3 RNASEH2C RNF111 RNF167 RNF40 RNF43 RPS27L RSPH6A RTN2 SC5D SCARA3 SCIMP SETD1A SF3B3 SFMBT2 SHARPIN SHQ1 SIX5 SLC12A9 SLC24A4 SLC25A11 SLC29A4 SLC33A1 SLC39A13 SLC52A1 SLC6A2 SLMAP SLTM SNORC SNX32 SORL1 SPACDR SPAG7 SPATC1 SPDYE3 SPI1 SPMIP2 SPN SPPL2A SRCAP SRRT SSBP4 ST3GAL2 STAG3 STAMBPL1 STRADA STX1B STX3 STX4 STYX SULT1A3 SUPT4H1 SUSD3 SYMPK TAF6 TAOK2 TAS2R60 TBX6 TCN1 TECR TFR2 TIFA TLCD3B TMEM184A TMEM219 TMEM259 TOMM40 TPM1 TRAPPC14 TRAPPC6A TREM2 TREML1 TRIM35 TRIM4 TRIP6 TRPM7 TSC22D4 TSPO2 TSPOAP1 TXNDC16 UBA52 UFC1 USP21 USP50 USP6 USP8 VAC14 VASP VKORC1 VPS13B VSIG10L WDR18 WDR97 WIPI2 YOD1 YPEL3 ZCWPW1 ZKSCAN1 ZNF112 ZNF155 ZNF221 ZNF226 ZNF227 ZNF229 ZNF232 ZNF234 ZNF235 ZNF285 ZNF296 ZNF3 ZNF33B ZNF404 ZNF594 ZNF629 ZNF646 ZNF652 ZNF668 ZNF688 ZNF689 ZNF785 ZNF789 ZSCAN21 ZYX
Column: 40035_2021_259_MOESM2_ESM.csv--List_of_mapped_genes
Caption: For gene mapping, all SNPs (n = 4967) that had r**2**  Additional file 2: Table S3. List of mapped genes

Paper: PMC8406896
